Paper: PMC3695947
Gene lists read by software from the paper's tables and supplementary files (Rummagene). Names were converted to human gene symbols, whatever the organism studied; row order is not kept.

Column: pone.0067087.s001.xls-Sheet1-Table_S1_The_nonsynonymous_variants_found_in_the_proband
Caption: A total of 33 nonsynonymous variants were detected in the proband (**Table S1**)  The nonsynonymous variants found in the proband. (XLS)  Click here for additional data file
Genes (8): CASQ2, JPH2, MYBPC3, MYH6, NEXN, PRKAG2, TTN, VCL
